Paper: PMC4106795
Gene lists read by software from the paper's tables and supplementary files (Rummagene). Names were converted to human gene symbols, whatever the organism studied; row order is not kept.

Column: v1.xml-Table_3-Human_gene
Genes (8): CXCL10 KCNJ10 CALHM6 CXCL9 UBD CXCL11 IDO1 GBP5
